Paper: PMC3766736
Gene lists read by software from the paper's tables and supplementary files (Rummagene). Names were converted to human gene symbols, whatever the organism studied; row order is not kept.

Column: v1.xml-Table_1-NCBI_Official_Symbol
Genes (5): A1BG, CFH, IGFALS, PROC, RBP4
